Paper: PMC11408176
Gene lists read by software from the paper's tables and supplementary files (Rummagene). Names were converted to human gene symbols, whatever the organism studied; row order is not kept.

Column: fmicb-15-1430511.nxml-Table_2-Gene
Genes (6): SLC12A2, SLC9A3, SLC26A3, RPS6KB1, SLC5A1, SLC26A6
